Paper: PMC11387071
Source: Rummagene, which extracts columns of genes from supplementary tables. Genes are given as human symbols even where the study used another organism, and not in the table's order.

Column: bbae443.nxml-Table_9-hsa-miR-122-5p
Genes (10): CCNG1, CHRDL1, CTDNEP1, FOXO3, HHIP, IGF1, IGF1R, LDLR, SOCS1, XIAP

Column: bbae443.nxml-Table_9-CDKN1A
Genes (10): BACH1, DUSP4, H3-3B, IL6R, PDIA6, PTEN, RASA1, SMAD7, STAT5A, VPS33A

Column: bbae443.nxml-Table_10-Alzheimer_s_disease_AD
Genes (5): CD33, CYP26B1, DCP1A, PSEN1, TAGAP

Column: bbae443.nxml-Table_10-Unnamed_2
Genes (5): ABCA7, BIN1, EPB41L5, GAB2, SMARCAD1

Column: bbae443.nxml-Table_10-Unnamed_4
Genes (5): CD33, DLG2, LRRK2, PICALM, SORL1

Column: bbae443.nxml-Table_10-Unnamed_6
Genes (5): ABCA7, IQCB1, PARP12, TDRD6, TOMM40
